Source: Rummagene, which extracts columns of genes from supplementary tables. Genes are given as human symbols even where the study used another organism, and not in the table's order.

Genes (9): MAPK10, PDE10A, IGF1R, KDR, AURKA, JAK2, AURKB, MAPK8, ADORA2A
Column: v1.xml-Table_3-Target_Name

Paper: PMC8569940
